Gene lists read by software from the paper's tables and supplementary files (Rummagene). Names were converted to human gene symbols, whatever the organism studied; row order is not kept.

Genes (55): ABCC1, ACSL4, ACSL5, AIFM2, ALDH3A1, ALOX5, ATG4D, CAV1, CDO1, CRYAB, DECR1, EGFR, EIF4A1, EMP1, FADS2, FBXW7, FXN, G6PD, GCH1, GCLM, IDH1, IFNG, ISCU, ITGB8, JUN, LAMP2, LATS2, LOX, MAP3K5, MAPK3, MYC, NEDD4, NOX1, PGD, PRDX1, PRDX6, RNF113A, SAT2, SCD, SCP2, SLC2A14, SLC38A1, SLC39A14, SLC3A2, SLC7A11, SQLE, SRC, TFRC, TGFBR1, TMBIM4, TPD52, VDAC2, VHL, WIPI1, ZEB1
Column: 40537_2022_641_MOESM1_ESM.doc-0-id
Caption: copy number variations and somatic mutations of 55 FRGs in BCa. Among 406 samples, **1**  Additional file 1: Table S1. Univariate association of the 55-FrlncRNAs with overall survival in the meta-cohort. Table S2. Multivariate cox regression analysis of the 5-FrlncRNAs with overall survival in the TCGA train cohort. Table S3. Univariate association of the 5-lncRNAs ferroptosis-related signature with overall survival in the three sets. Table S4. Multivariate Cox regression analysis of the 5-lncRNAs-ferroptosis-related signature with overall survival in the three sets. Table S5. Univariate and Multivariate Cox regression analysis of the conserved 5-lncRNAs-ferroptosis-related signature with overall survival in TCGA cohort. Figure S1. Identification of tumor antigens associated with BCa prognosis. (A) Kaplan–Meier curves showing OS and DFS of BCa patients stratified on the basis of FADS2, SLC3A2, SCD, TFRC, SQLE,and G6PD expression levels. (B) Difference of mRNA expression level between four CNV types in TCGA cohort. (C) Kaplan–Meier curves showing OS of BCa patients stratified on the basis of FADS2, SLC3A2, SCD, TFRC, SQLE,and G6PD expression levels in meta cohort. Figure S2. (A) The interaction between ferroptosis regulators in bladder cancer. The circle size represented the effect of each regulator on the prognosis, and the range of values calculated by Log-rank test was p < 0.001, p < 0.01, p < 0.05 and p < 0.1, respectively. (B) The mutation co-occurrence and exclusion analyses between FBXW7 and other ferroptosis regulators. Co-occurrence, green; Exclusion, yellow. (C) The heatmap of unsupervised clustering of 55 ferroptosis regulators in the combined bladder cancer cohorts. The FRGs cluster, tumor stage, survival status and age were used as patient annotations. Red represented high expression of regulators and blue represented low expression. Figure S3. (A-D) Consensus matrices of the IMvigor210 cohort for k = 2—5. (E) Unsupervised clustering of 55 ferroptosis regulators in the IMvigor210 bladder cancer cohort. The FRGs cluster, immune phenotype, overall response, tumor stage, survival status and age were used as patient annotations. Red represented high expression of regulators and blue represented low expression. (F) Principal component analysis for the transcriptome profiles of three ferroptosis regulation patterns, showing a remarkable difference on transcriptome between different regulation patterns. Figure S4. Construction of ferroptosis related genes (FRGs) score. (A) Principal component analysis between different regulation patterns. (B) 3310 ferroptosis phenotype-related genes shown in venn diagram. (C-D) Functional annotation using GO and KEGG enrichment analysis. (E) Consensus matrices of the combined cohort for k = 3. (F) Survival analyses for the three ferroptosis phenotype-related gene cluster. (G) The expression of 55 ferroptosis regulators in three gene cluster. (H) Survival analyses of FRGs score (I) ggalluvial diagram plot. ( [...]

Paper: PMC9261131
